Source: Rummagene, which extracts columns of genes from supplementary tables. Genes are given as human symbols even where the study used another organism, and not in the table's order.

Genes (9): RPTOR HNF4G H6PD ADCY9 ZZZ3 IGFBP4 PPP2R2A HS6ST3 GNAT2
Column: nihms536922.nxml--Stage_1_Stage_2
Caption: and the tails of BMI (presumably due to lower statistical power for these traits; **Table 2**)  Association results for novel genome-wide significant (P < 5 × 10-8) SNPs with height and obesity-related traitsPIGFBP4H6PDRSRC1/SHOX2PPP2R2AHS6ST3ZZZ3GNAT2HNF4GMRPS33P4ADCY9RPTOR

Genes (10): OCA2 HNF4G PPP2R2A ZZZ3 RPTOR ADCY9 GNAT2 IGFBP4 H6PD HS6ST3
Column: nihms536922.nxml--Gene

Paper: PMC3973018
